Paper: PMC12514848
Source: Rummagene, which extracts columns of genes from supplementary tables. Genes are given as human symbols even where the study used another organism, and not in the table's order.

Column: 12951_2025_3735_MOESM1_ESM.docx-0-Primer_Name
Genes (11): ACOX1 COL17A1 CXCL10 FN1 KRT6A LAMA3 PPARG SOD2 TGFB1 TIMP1 TJP1
